Gene lists read by software from the paper's tables and supplementary files (Rummagene). Names were converted to human gene symbols, whatever the organism studied; row order is not kept.

Genes (7): PDZK1, SLC22A11, SLC2A9, GCKR, ABCG2, INHBC, RREB1
Column: v1.xml-Table_2-Gene

Paper: PMC3371395
